Paper: PMC3660221
Gene lists read by software from the paper's tables and supplementary files (Rummagene). Names were converted to human gene symbols, whatever the organism studied; row order is not kept.

Column: 1559-0275-10-3.nxml--Gene_Symbol
Caption: tissues. Subsets of the novel proteins, which are differentially expressed, are listed in Table **1**  A partial list of proteins differentially expressed in rabiesCNTN1NDUFS3STX1ANDUFAB1TPD52CAMK2AMTCH2GLULALDH2GAP43KPNA4IPO5PSMA2OPA1GNAO1
Genes (15): ALDH2, CAMK2A, CNTN1, GAP43, GLUL, GNAO1, IPO5, KPNA4, MTCH2, NDUFAB1, NDUFS3, OPA1, PSMA2, STX1A, TPD52

Column: 1559-0275-10-3-S1.xls-Sheet1-Gene_Symbol
Caption: to uninfected control human brain tissues by quantitative proteomics. As shown in the Figure **1**  Additional file 1: Table S1Differentially expressed proteins identified in rabies. Description of data: List of 94 proteins that are differentially expressed in rabies compared to normal brain tissues  Click here for file
Genes (90): ABAT, ACO1, ACTG1, ACTN2, ACTR1B, AK1, ALDH2, ALDOC, AP3B2, AQP4, ATAD1, ATP1B1, ATP5MF, ATP5MG, ATP6V1E1, CADM2, CADPS, CAMK1, CAMK2A, CDC42, CMPK1, CNDP2, CNP, CNTN1, CTNNB1, CTNND2, EEF1G, EPB41, EPN1, FARSA, GAP43, GCC2, GFAP, GLUL, GNAO1, GNAQ, GNG2, H4C9, HNRNPA3, HPCAL4, HSD17B10, HSPA12A, HSPA5, HSPA9, IGSF8, IPO5, KPNA4, MAP2, MAP6, MBP, ME1, MGST3, MTCH2, MYH9, NDUFAB1, NDUFB4, NDUFS3, NFASC, OPA1, PCP4, PDCD6IP, PDHB, PEA15, PFKM, PLP1, PPP2R1A, PRDX5, PRKACA, PRKCA, PSMA2, PYGB, RAP1A, RPL14, RPL6, RPS7, SOD2, STOM, STUM, STX1A, SYN1, SYNGR3, TAGLN3, TPD52, TPI1, TPM1, TPPP, TUFM, UBA1, UBE2L3, UQCR10
